Paper: PMC11010992
Gene lists read by software from the paper's tables and supplementary files (Rummagene). Names were converted to human gene symbols, whatever the organism studied; row order is not kept.

Column: cancers-16-01313.nxml-Table_1-Target
Genes (8): FABP4, HMGCR, CPT1A, SCD, FASN, ACAT1, CD36, SLC27A1
